Paper: PMC8419266
Gene lists read by software from the paper's tables and supplementary files (Rummagene). Names were converted to human gene symbols, whatever the organism studied; row order is not kept.

Column: Table1.DOCX-0-Gene
Caption: Click here for additional data file
Genes (7): BDNF DLG4 GAPDH MBP OLIG2 SNAP25 WNT10B
